Gene lists read by software from the paper's tables and supplementary files (Rummagene). Names were converted to human gene symbols, whatever the organism studied; row order is not kept.

Genes (13): LY96, CREB1, IL17A, IL6, SOD1, NFATC1, HGF, EGFR, IRF3, GAPDH, TLR4, VEGFA, LCN2
Column: FSB2-36-e22444-s001.docx-0-Table_S1_Primer_List

Paper: PMC12166284
